Paper: PMC12144222
Gene lists read by software from the paper's tables and supplementary files (Rummagene). Names were converted to human gene symbols, whatever the organism studied; row order is not kept.

Column: 41598_2025_Article_4902.nxml-Table_1-Gene
Genes (11): C1QTNF6, CD226, HIBCH, IL7R, JUND, LIF, PSMB9, RNASET2, TEF, TNFSF11, VARS1
